Source: Rummagene, which extracts columns of genes from supplementary tables. Genes are given as human symbols even where the study used another organism, and not in the table's order.

Genes (5): C7 C9 C4A C5 C6
Column: 41598_2025_Article_1456.nxml-Table_1-sample_No; 41598_2025_Article_1456.nxml-Table_2-Sample_No; 41598_2025_Article_1456.nxml-Table_3-Sample_No

Genes (8): C5 C12orf57 C9 C6 C7 C2 C3 C4A
Column: 41598_2025_1456_MOESM1_ESM.docx-0-Sample_No

Paper: PMC12361579
